Paper: PMC12260509
Gene lists read by software from the paper's tables and supplementary files (Rummagene). Names were converted to human gene symbols, whatever the organism studied; row order is not kept.

Column: ccr-24-2764_supplementary_data1_suppds1.pdf-6-Antigen
Genes (19): BCL2, BCL2L11, CD19, CD274, CD33, CD34, CD36, CD38, CD47, CD68, CD8A, H2AX, IL3RA, MDM2, NCAM1, PTPRC, SELPLG, TCEAL1, YTHDF2
